Paper: PMC11539153
Gene lists read by software from the paper's tables and supplementary files (Rummagene). Names were converted to human gene symbols, whatever the organism studied; row order is not kept.

Column: mmc1.docx-0-PLAT
Genes (10): FBLN1, CXCL14, SFRP2, MYH10, VIM, SULF1, COL12A1, CD44, AHNAK, CCL19

Column: mmc1.docx-1-Hub_gene
Genes (5): PLAT, CD44, AHNAK, FBLN1, MYH10
